Source: Rummagene, which extracts columns of genes from supplementary tables. Genes are given as human symbols even where the study used another organism, and not in the table's order.

Genes (154): ZAP70 F13A1 OPRM1 MAP2K2 TOP2A S1PR2 CDK1 SLC6A5 NOTUM VDR NEK1 JAK1 GPR35 S1PR5 HDAC2 TFPI PIK3R1 RXFP1 CREBBP CNR1 GCK PDGFRB MC4R CNR2 FPR2 SCN3A NTRK3 KLF5 MAPK14 FER TDO2 SLC40A1 TLR4 HDAC10 PRKCD EIF2AK3 PRKCE CFTR HDAC4 HSD17B10 PSMB9 MAPK1 EPHX2 ACACA GPR55 GRIN1 CBX4 ALOX12 STK3 PDGFRA ANPEP CSNK2B ADAM17 EP300 APLNR SLC9A1 C5AR1 CHUK FPR3 ALPL SCD F11 ADORA1 CAPN1 MMP8 MTOR PGR NR1I2 MARK4 PRKAA1 NT5E HDAC1 MMP7 IL6 GPBAR1 POLA1 WDR5 NR3C2 BCL6 CA7 NTSR2 CDK2 GLRA1 HDAC11 PRCP CACNA1B OPRK1 FPR1 CYP3A4 STAT3 ITK GLUL ACACB PDCD4 PIK3CB MARK3 PTGS2 PTGS1 GHSR LNPEP BRD4 FABP1 IMPDH1 RPS6KA1 PTPN2 DUT TLR8 TACR2 ABCC1 APEX1 CACNA1H MAP2K1 CA12 SCN2A CA2 SLC5A4 PDE10A TAS2R31 KDM1A P2RX7 DPP4 PYGL RORB IMPDH2 CLK4 CYSLTR2 SLC5A1 TRIM24 CDK5 BLM CCR1 KDR STING1 PRKCA MAOA AURKB ADAM10 PIK3CG WEE1 FKBP1A PIK3CD JAK2 TMPRSS6 CTSS DUSP3 AHCY CHRM1 HDAC3 SPHK1 AR TEC CTSD TTL MAP3K5
Column: mmc1.xlsx-Sheet1-compound_target

Genes (90): PGR AHCY JAK1 PSMB9 GPBAR1 HDAC4 TFPI PRKCD NT5E HDAC10 CTSD CTSS CNR1 ADAM10 TLR8 STING1 RXFP1 PIK3CG PRKAA1 CACNA1H PTPN2 MAPK1 PRCP CHUK TMPRSS6 CDK1 MAP2K2 FABP1 EP300 MMP8 KDM1A SLC9A1 AR HDAC3 PRKCA ADAM17 GRIN1 PDGFRA MAP2K1 CBX4 FPR2 CCR1 KDR TLR4 F13A1 SPHK1 S1PR2 CYP3A4 DPP4 GHSR PTGS2 OPRM1 ALPL CDK2 PIK3CD CNR2 IL6 F11 ANPEP PTGS1 KLF5 TRIM24 MAPK14 LNPEP PIK3R1 CA2 MC4R MMP7 MAOA SLC40A1 EIF2AK3 MAP3K5 TDO2 HDAC2 JAK2 NTRK3 PIK3CB GCK BRD4 ZAP70 MTOR P2RX7 C5AR1 CSNK2B PDGFRB OPRK1 WEE1 VDR HDAC1 STAT3
Column: mmc1.xlsx-Sheet1-Intersection

Genes (85): MAP3K5 CYP3A4 CTSS IL6 TMPRSS6 ADAM10 CDK1 ALPL CDK2 MAOA TFPI MMP7 ADAM17 MMP8 CCR1 ANPEP NTRK3 PIK3CD P2RX7 HDAC4 SPHK1 MAP2K1 ZAP70 KLF5 SLC40A1 HDAC2 EIF2AK3 PTPN2 MAP2K2 TRIM24 PDGFRB STAT3 F11 STING1 CNR2 MC4R TDO2 PTGS2 GCK CYP27B1 PRKAA1 HDAC3 MTOR PGR NT5E GPBAR1 SLC9A1 JAK1 TLR8 HDAC1 KDM1A PIK3R1 OPRM1 FABP1 FPR2 RXFP1 PRCP CA2 MAPK1 DPP4 WEE1 PRKCA JAK2 C5AR1 HDAC10 PDGFRA PTGS1 BRD4 TLR4 PIK3CG CHUK CTSD F13A1 MAPK14 CBX4 PIK3CB EP300 PRKCD GRIN1 PSMB9 CSNK2B S1PR2 CNR1 KDR AR
Column: mmc2.docx-3-Target

Paper: PMC11919379
